Paper: PMC8380811
Source: Rummagene, which extracts columns of genes from supplementary tables. Genes are given as human symbols even where the study used another organism, and not in the table's order.

Column: Table_1.xlsx-Sheet1-Supplementary_Table_1_The_panel_of_96_equine_specific_TaqMan_primer-probe_sets_used_in_the_RT-qPCR_analysis
Caption: Ninety-three genes of interest (**Supplementary Table 1**)  Click here for additional data file
Genes (92): PRKG2 IGF2 DCN TGFBI PLAT CDH13 IGFBP7 STAB1 SP7 ITGAV RUNX3 C1QTNF12 ALPL COMP AQP1 ARHGEF15 MMP2 OSR2 BOC TNFRSF21 COL5A3 GLI3 LEF1 CCN2 ALPK3 TLR2 TSPAN15 SHC3 SGMS2 FZD1 ADGRG2 WNT9A SNAI1 SMPD3 CDON ABCC9 PANX3 ENTPD2 RET GDF6 BMPR1A ADGRG1 CHODL APLNR FAM20A SPARCL1 ANGPTL4 NPY SERPINE1 MET NEFL S100A4 IGFBP5 MGP RELN TIMP2 PDLIM1 TNFSF11 GDF5 DIO2 S100A1 KCNJ8 COL10A1 TLR4 GALNT14 IBSP SNAI2 ITGA7 BMP2 OMD IHH THBS4 FGFR3 S1PR3 DLX5 ADAMTS5 FRZB ASS1 PLVAP PTCH2 RUNX2 SLC38A1 NTRK2 FGF1 COL1A1 MASP1 COL2A1 CREB5 FGF18 CLU ENTPD1 ABI3BP

Column: Table_3.xlsx-Sheet1-Supplementary_Table_3_Categorization_of_87_genes_that_were_expressed_in_the_sample_set_based_on_established_functional_annotation
Caption: Click here for additional data file
Genes (86): TNFRSF21 OMD FGF18 SGMS2 MMP2 IHH TSPAN15 CLU BOC DLX5 SP7 ALPK3 GALNT14 COL10A1 GDF5 PDLIM1 APLNR ALPL RELN DCN RUNX3 FGFR3 BMPR1A SNAI1 C1QTNF12 KCNJ8 TNFSF11 IBSP ITGAV S1PR3 PLAT SERPINE1 PANX3 SPARCL1 NEFL CREB5 TLR4 GDF6 LEF1 CDON ABI3BP ENTPD2 FZD1 COMP S100A1 ADGRG2 PRKG2 FRZB SLC38A1 ITGA7 ANGPTL4 ABCC9 ADGRG1 GLI3 IGFBP7 BMP2 S100A4 MGP DIO2 CDH13 SMPD3 PLVAP TGFBI SNAI2 OSR2 FAM20A NTRK2 ENTPD1 CCN2 COL2A1 SHC3 TLR2 RUNX2 ASS1 WNT9A IGFBP5 MET FGF1 MASP1 TIMP2 THBS4 COL1A1 ADAMTS5 COL5A3 PTCH2 AQP1
